Paper: PMC5998734
Gene lists read by software from the paper's tables and supplementary files (Rummagene). Names were converted to human gene symbols, whatever the organism studied; row order is not kept.

Column: mmc3.xlsx-YY1-SMARCA4-OCT4-0610005C13RIK_1
Caption: with their promoters only occupied by YY1 and not SMARCA4 (YY1-only genes) (Figure 3A; **Table S4**)  Table S4. The Defined Gene Pools in the StudyGenes listed in this table include YY1-all, YY1-only and co-occupied with SMARCA4 genes, and genes with promoters enriched for SMARCA4, OCT4, H3K4me3, and H3K27me3, respectively. The table also includes a pluripotent gene module we established previously
Genes (2369): NLRC4, ITGA1, NRGN, ADAMTS6, PPP5C, STT3B, SRGAP3, CPSF6, HSPB9, MARCKSL1, PRICKLE2, GJB3, EFCAB10, EFS, HNRNPU, DNAJC6, CETN3, CENPV, BTN1A1, GPX1, GSTM1, ITPK1, ZSCAN10, LAMA5, RAD1, ATM, CDS1, DGKA, SLC30A2, PFDN5, CMIP, SCD5, TRAPPC3, ANK3, CEP20, ABCG1, ACP6, PRDX2, MB21D2, GATB, NFAT5, SERBP1, RFWD3, KYAT3, OTUB1, XRRA1, ARHGAP12, SF3B6, SHC1, CHD9, TTF2, SLC12A8, ATP1B2, RAPH1, TYMS, TNF, SACM1L, MAGI1, NT5DC3, IPO13, ZFP36, SCAF8, NABP1, SCUBE3, STMN1, LDHB, ITGB7, TMEM59, CHCHD4, MYO1H, F2RL1, ESRP1, TRAPPC10, CCR6, KLF2, SHCBP1L, NIPSNAP2, MMD, RELL1, SYNCRIP, RNF220, PGLS, STEAP3, IRF9, ZER1, SPRYD4, BARD1, ST8SIA1, IFI30, ENO2, CECR2, ENDOD1, MREG, RPP14, PLTP, RNASEH2B, ITPRIP, ACTL6A, MACROH2A2, OOEP, LUC7L3, ETV1, NR1D1, CEMIP2, FZD2, RABIF, GREM1, TAGLN3, APOD, SPAG7, CDC42BPB, IL17RE, ZBTB45, ZC3H7A, IQCE, TCF15, UBXN1, COX14, MAP3K9, TMEM135, PRSS22, NYNRIN, MICU1, PDIA5, PGD, RADIL, FXYD6, STOML1, SOAT2, LEPROT, MRPS9, RPS7, ARID1A, EEF1AKMT2, ASB6, NDUFV3, PMAIP1, GNPDA1, SDE2, BAZ2A, SLC35F5, MYOF, DDX27, PPP2R3C, B4GALT6, RAB8B, CREBBP, AGPS, PIK3C2B, BDH1, RSBN1, ARL1, RPL7L1, TM9SF3, SLC15A1, PRR13, TPCN2, STAT1, ACOT8, PHKG2, RBMXL2, BCAR3, CAPG, IGF2BP1, PPP1R1A, JAG1, DPH6, EIF4G1, AURKB, METTL18, TCEA3, CD63, TREX1, TMEFF1, SLK, FAM178B, APTX, USE1, CPT1A, HSD17B14, ATXN7L2, CDH3, USP1, MAP4K3, TMCO4, TLCD3A, TCEA1, SP2, PDCD2, TRIM7, DCBLD1, SPTSSB, RASA1, SLCO5A1, QSER1, KHDRBS3, CAST, TJP2, ALAD, GLI1, NOB1, ATG16L2, NELFA, LIFR, LRRC2, BSCL2, TMSB10, TTPA, MARCHF4, H3C11, AFMID, MEIOB, IGFBP2, SDHD, MPI, CSTF3, NUP205, TXNIP, EML4, KCNH3, GDF3, HIC2, BTBD17, DENND1A, FN3KRP, SOX15, TPM3, LATS2, MSLN, ETNK2, PRSS35, GMPR2, KLHL11, SLC9A8, KCNK5, SYNPO, ADAMTS14, CHD3, GM2A, RIF1, ST6GALNAC2, BAHCC1, PHC2, NOCT, HSPB1, PTTG1IP, CDAN1, UBE2C, MTCL1, ARL6IP5, RPL18, CBX5, SHB, MMAB, RRAS, SQSTM1, B3GALNT2, BIRC3, DIS3L, SLC8A2, POMGNT1, PGM1, CXCL11, SCGN, TXNDC12, DYNLT2B, ZSCAN12, CHGB, SUCO, MOCOS, TMEM107, FLOT1, FAM169A, PRPSAP2, CRADD, FOXP4, EXOSC2, ZFP42, CTBP2, WDFY3, CHPF2, SLC25A42, BARHL1, PTPN6, GGTA1, HSPBAP1, ZDBF2, SNX33, SEC23B, CDK1, B3GNT7, IGSF9, MTMR12, SHROOM3, SLC12A5, CHN1, LAPTM4A, NCAM1, CNN2, SLC13A2, ITGAV, DUS4L, EXOC4, CLPS, YPEL4, ATG4D, CDH13, PLEKHJ1, FGR, PPP1R21, CAP1, RFX4, TCL1A, ENC1, TMEM125, MBNL2, DCAF4, GTF2I, REEP3, SMYD3, MSTO1, CPNE1, CRLF3, SH2D4B, AUNIP, UBA2, ATP10D, PCGF3, PCBP4, IRF2BPL, IRGM, GNG2, OCIAD2, ATG4C, TSPAN17, SRRT, LY6H, SNX10, COMMD7, DIPK1C, POP5, NCOR1, DAPK3, TICAM2, PRLR, PANK2, STX16, SALL4, NVL, ING5, CARHSP1, PMEPA1, STX11, TCP11L1, TAGLN2, PHC1, YAE1, SEMA4B, KHDRBS1, IL25, PLEKHA7, BTBD19, DUT, H2AZ1, SACS, HAS3, SLC5A1, FOXO1, SERINC5, OAZ1, EIF6, TRMT10B, LNPEP, ERN1, NFIL3, ZNF496, PLA2G4E, MTA3, NAA40, NRP2, PARP14, SCRN1, TPM1, GPRC5C, UTF1, NSUN3, CDNF, PINK1, ZFP1, CDK20, CLUH, TRIM72, GAD2, MLXIPL, MGMT, JRK, STAM2, PCMTD1, MSANTD2, WNT3, A4GALT, CHRNB2, SLC25A12, SH2B1, PEMT, AQR, PTPRK, LARP4, LINGO3, PITHD1, ABHD2, FRMD6, ITGA9, IGLL1, ZC3H4, INO80D, DNMT3A, SNAP29, SELENOP, LRP2, GCNT2, ATP5MC3, PEX26, SALL2, TIMM22, CLEC11A, ARIH1, MYRF, HIBCH, FOXRED1, SETX, SERTAD2, LYRM7, VAMP8, DHX32, PLEKHA2, TRAF4, RIMBP3, USP10, TMEM231, INAFM1, KCNJ9, RNMT, SCAMP3, RARA, KLHDC2, GRAP2, MYL7, AGPAT4, PSPC1, ZFP82, CHMP4C, ACP5, DEDD, GAK, MBTPS2, ARK2C, HLTF, SFI1, DENND2C, HNRNPA1, ICAM1, SFSWAP, TLK1, DRG1, ATP6V1C2, CLK1, FOS, WIPI2, PLA2G1B, PALD1, SESN2, ERCC4, ATP8B2, SALL1, U2SURP, XKR5, TMC8, EPOR, FAF2, MAP3K12, ERMARD, PPP2R5C, VPS13A, TEX264, CRIP1, TBC1D24, TMEM221, GLRA1, VDAC2, RPL22, CIT, CLPX, GCNT4, EVA1B, LRRTM3, RPL10A, LY6E, POLE4, LAP3, COMMD5, PTPRZ1, BTBD2, STAT3, PDE8A, TSPAN18, NSFL1C, GSTT2, CRYZL1, DDIAS, CELF6, COX7A1, BAZ1B, PPP1R12A, CTR9, SLC48A1, AMACR, POLG, FIS1, BPHL, SZRD1, FBXO15, MAPK1IP1L, ZNF750, NUB1, IQCH, TNFRSF19, PIM1, ALKBH2, ANP32E, KIFC3, SLC27A2, CCDC6, NUDT2, SLC23A1, CFC1, SPHK2, XAF1, PTPRG, CABLES2, ARHGEF3, SUGT1, PTPN23, GALNT1, FRZB, CRIP3, GSC, ICAM4, COCH, NKX1-2, AGO3, THRA, GPR19, NUP85, MOB3C, HUNK, PLCE1, PHF12, BCL3, CDC20, SEC16A, NUP107, HIPK4, LIMD2, SPAG9, AGRN, INHBE, MTR, CCDC88C, TMEM123, PTK7, TUBB3, FAM120AOS, NXPH3, PIK3IP1, PIGF, GRIN1, DTL, ANXA11, RPL3, CDK6, PFKM, UGGT1, ALKBH3, CTXN1, BIRC2, EML2, MRPS31, TM7SF3, TMEM184B, BTBD3, ABI2, NDUFA7, H2AC12, MORN3, PPM1J, LY6S, PLK3, NCOA4, FAM20B, CCN1, MOBP, UBAP2, ACKR3, RLN3, ANTKMT, NRDE2, TXNRD1, MOB1B, NR2C1, BCAT1, PRKAR2B, UBE2K, BACH1, SVOP, HACL2, G3BP2, PFKFB3, TMEM26, SEC23A, SSMEM1, CTBS, CCAR1, NUP35, MIA, VRK1, ACAD8, CLDN4, ATL2, ZSWIM1, RABGEF1, KMT2D, SH2D3C, POFUT3, ARHGAP29, SHISA5, PSMC3, COPG1, TMEM131, PTP4A2, CD164, TRAF1, COX6B2, SYK, UPK1B, ZMAT5, TRIB2, PTPA, GCM1, DDX18, DMAC2, DNAJA3, MCTP2, TCP1, AEBP1, ALDH18A1, FANCI, ISY1, CALHM2, LRTM2, RCOR2, MZF1, ADSL, EFCAB11, CREB3L4, BRD4, ACTN1, ZXDC, ATP13A1, ORC5, CDK2AP1, OXA1L, MAPK8IP3, PKD2, ASB1, TSPAN3, TMEM253, RAP1GAP2, MAP1B, PRRC2B, CD24, SERPINH1, THBS2, SFMBT1, CD55, SPTBN2, PIGV, TUBB2B, TIMM44, RLBP1, MSH6, H1-2, PCNX4, ACVR2B, SMURF2, SGMS1, ARHGAP21, SLC25A39, GSG1, TOR3A, SH3GL2, YWHAH, TRIM59, ZFP57, PNP, GNG8, RIN2, AP1G2, PTDSS1, ACY1, STRIP2, ATAD2B, ERP29, AASDH, ACYP1, DCTD, KLF6, CIPC, SRP14, DHCR24, DDAH2, IMPA2, TRAF3, GLI2, ING2, MPC1, SLC25A15, HS3ST3B1, CDH1, ID1, LGMN, ATP7B, MAPK9, DNAH6, IER2, IFT46, ENAH, FITM2, CSDE1, CNOT8, LGR4, NAP1L4, NFATC2IP, PLA2G12B, PPARD, ATOX1, NHERF2, KDM2B, HAGHL, SEPTIN1, ACTB, EFNA4, CLDND1, PTPN3, HSD11B2, NOL4L, SOX12, PCF11, TBX20, TMEM191C, PTMA, RBM43, NANOS3, UHRF2, LRCH4, NECTIN2, PLA2G6, TAPT1, DEF6, SELENOT, SGTB, RELB, DCAF8, RASA4, BYSL, ZNRF3, RNF139, PPP1R15B, SEC14L4, DAG1, SPATA25, SUSD6, CELSR3, USP21, PRCC, UAP1, ARHGEF40, SLC12A9, NANOG, SKIL, AGO1, RAD51, UPK2, MEX3D, RBM20, NOP58, WDR62, MXD3, IRF1, LRRN4, DOHH, GRB2, RAB5A, MRPS33, IFITM3, GGA2, R3HDML, BOP1, FLNB, UPK1A, RCBTB1, SLC7A6OS, PDLIM5, ENKD1, PITPNM2, SNAP25, VANGL1, DTNBP1, HNRNPF, SLC35E4, PSMD3, RRAGC, KXD1, OGA, SLCO4C1, TSLIG3C, NOP14, GTF2B, QTGAL, DLL3, S100A2, ROR1, ZNF292, INSC, TCF7L1, RPS16, DPP6, SCN1A, GET1, IGF2BP3, INHBC, GRIK3, LIPH, KIF18A, CORO1B, ITPKA, FUBP3, CRELD1, FBXL19, PHF21B, EAF2, BEND3, CARM1, SNX4, MPZL1, OSTF1, PARP1, CNPY1, RIGI, CAD, SORBS2, NRROS, KAT2B, SERTAD1, GCLM, MYBL1, DIXDC1, ANAPC11, TP53, LPAR4, PATZ1, TOMM7, TRIM71, SLC68A1, CYB5A, UTP20, STRN3, SEC14L5, TMEM242, WWTR1, GDE1, PGAP6, TMEM128, DCLK1, ACAD10, CELF5, S100A6, TMEM154, SASS6, CENPN, PLIN2, D2HGDH, CASS4, EEF1AKMT3, HES1, RPL13, USF1, CCDC141, NPEPPS, CIDEA, MYC, CDC37L1, USP53, MIS18A, SLC26A9, NKAIN4, MYEF2, KLK10, ARHGEF17, PRRG4, SLC25A40, EFCAB8, RTN3, DALRD3, SLC6A9, IFT81, LDLRAD4, ARMC7, RAB1A, L2HGDH, EPAS1, KCNK1, ANKRD6, HEXB, CERS2, FNBP1, TTLL1, VPS45, ANKRD34A, KIF13A, CDK18, VMP1, AQP3, ATP1A3, KCNG3, TBC1D20, MYCN, ANGPTL6, EEF1A1, LST1, KANK3, PHLDA3, CXXC5, MYO1B, SCAF4, SLC39A1, MCPH1, ETV4, UQCC5, ZBTB2, ERCC5, CFAP45, MAB21L3, PRR36, NODAL, STK38, CCND1, RNF44, ADPGK, LY75, PDK1, ABCB8, PCED1A, RALBP1, CMKLR2, GATD1, CLN5, NID1, ABCF2, BRMS1, PDF, CAND1, PSMD11, PLEKHF1, CIMAP2, BCL6B, B4GALNT3, ADGRG1, STPG1, PRKG2, SMAD7, ARL5C, ATRNL1, RUNDC3A, GPM6A, MIF4GD, RBM34, UTP25, SRSF3, CRMP1, DAPP1, IDH1, DUSP16, UBR5, ASCC2, URM1, DNAJC22, GIPC2, SULF2, WDR38, CTPS1, CHAF1A, MLLT6, MESP1, CDC42EP4, MPHOSPH8, MYO1E, SPEN, ZCRB1, UBE2B, EPB41L1, FPGS, LRRC59, CDK5RAP3, AP5S1, CDKN1A, SV2C, WDR55, SCAF11, FHOD1, ANK2, SRSF6, PROCR, EXOC3L1, TXLNG, GRWD1, ATP9A, HELB, TXN, RRP36, GPR153, RBPMS2, KIFC1, MYO6, PRDM1, UBE2I, ADAMTS4, GSE1, WNT8A, IL33, UBL3, SLC26A5, PPCS, REST, DPPA3, SLC29A2, RNF182, ISLR2, GNG4, NUP54, WNT5B, UPP1, SNAI3, PLXNB2, MIB2, YWHAQ, ARF4, ATG101, FAM43A, ZMYND8, SERTAD3, GLIPR2, RERG, UCP2, HAP1, FAM221A, SOS1, DPAGT1, MMRN2, PPP1CC, SPIC, MRPL40, YWHAZ, GLTP, PNKP, ADAM17, PFKP, EHBP1L1, SLC1A3, UQCC3, PDE1A, TGIF1, DTNA, GADD45A, XPOT, CCT4, RNF135, FAM81A, DIDO1, RPS6KA1, MAGEF1, PRELID3B, CALR3, TENM4, LONRF2, GRM8, CCNJL, KAT7, ZNF235, ATP5F1C, LNX1, DNMT3L, KTN1, CLDN14, MPPE1, H2AC16, HABP4, NANP, SNAI1, POLR3B, PLEC, CBFA2T2, CMTM3, OLA1, LRR1, TLR2, GLO1, SPARC, PALM2AKAP2, CABYR, MTSS1, RASSF7, PRSS8, L3MBTL2, REEP5, PRDM9, RGL2, H6PD, EPHA2, NRG2, ITGB8, TSPAN14, ROCK2, ZYG11A, TAC4, GOT1, RAB30, PSMG4, JARID2, FANCG, CCDC3, PPP2R2B, GJC1, SPRY4, SSU72, DDAH1, LPP, SPATA24, SCD, VRTN, WDR47, YBX3, SIRT6, WDR12, TUBA1B, ITGB3BP, FSCN1, COG5, HSP90AB1, NSUN6, RASSF1, KCNH8, PLCXD1, NOL11, CDC42EP1, CDC5L, IARS1, PPP1R12B, PCDHGA8, CYB5R1, RGS6, MMP25, TFEB, SLC6A7, NCOA3, NSG2, THPO, MAX, SULT2A1, CEP170B, USP42, EPHB4, MTO1, LMF1, DENND2A, PRR14L, CBX7, PPM1M, SIN3A, NEO1, RNF181, PLAUR, CALR, ENO1, MAT2A, TRIML2, ABCG2, CYB5R2, SHKBP1, RCCD1, TGIF2, TRIM16, FRRS1, ATXN10, SFRP1, TBX18, RBM26, MYBL2, OSBPL9, DOCK6, CEP120, VPS16, SLC1A5, FAM193B, SYT11, KIF5C, JAK1, SLC1A1, TPPP3, IAH1, IPMK, SLC7A9, DYRK3, EPN2, GFOD2, KIF1B, PON3, PLEKHF2, DCBLD2, WSB2, CDKL2, CCNC, DCLRE1B, HNRNPH1, PGA5, CCDC28B, RPL11, NUCB1, KLF9, GNGT2, AGTRAP, NUDT4, PXMP4, VBP1, ZBTB44, PIK3CD, CD6, TCF3, KIAA1217, TUBA1A, ELAVL2, SLC23A2, RASSF3, POR, SOX30, MYPOP, HSPA8, PALLD, SHC4, SLC37A1, UQCRB, CCDC8, KCMF1, MEX3A, PRRC2A, HSPG2, DGAT2, NEK1, GSR, IL17RD, ZC3HAV1, KLHDC10, TMX3, DIP2B, IVNS1ABP, SAMM50, PCOLCE2, SDC4, ZMYM2, SLC38A2, ACBD4, CEP250, POU2F1, NR6A1, SLC17A9, MYO10, NFXL1, EPS8, COX15, FOXP1, OGT, CARNMT1, LEF1, MTA2, RAF1, ENTREP2, MAP1A, AOX1, MC5R, GRHL2, PDE1B, CD79A, AKAP6, PELP1, SEPTIN9, THOC6, PPARG, MEOX1, ATL3, SLC7A7, LIMS1, DHDDS, PPIL1, KCTD11, TSTD3P, SPTLC2, TBL1XR1, MIF, SBK1, TRIM33, ESAM, MYH7B, KCNJ6, CSE1L, PCDHGA4, HRH3, FAM222A, GLB1, MYO5C, PPP1R42, LRWD1, ZFP36L1, AEBP2, TFRC, L1TD1, CENPM, SRMS, CHCHD5, AGFG2, DPF3, CHTOP, CYTH1, STEAP4, AKIP1, MINK1, IL17RC, TMC6, BMPR1B, MICAL1, CACYBP, LRRC15, PDCD5, CD9, BMP4, CMC1, GPX8, DNAH8, RNFT2, FBXO22, NCAPG, PDE4A, CRYBA2, NACA, LMNA, STK35, SMARCD1, CHD7, CDK2AP2, SLC31A2, MOB4, SLC66A1, RPP25, ABHD17C, BICD1, SDAD1, UCKL1, PGPEP1, PLCB3, NUFIP2, CTDSPL2, BLM, NSL1, CCT3, SLC8B1, CCDC136, ZBTB32, RNF207, PYCR2, UFC1, MPLKIP, RPS10, ASB4, EDN2, CABP1, PDXK, RCAN1, RHOF, TTC4, NNT, VASP, ADGRG5, RTN4, CCNE1, PPFIBP2, SEC14L1, CCDC93, PAK1IP1, CTNND2, UBTF, KLF16, CHID1, KLHL21, MTRF1L, PORCN, GPRC5A, TGFA, RFC5, R3HCC1L, ADGRV1, HNRNPA0, CRIPTO, GTPBP10, POLR1F, SWSAP1, ORC6, F2R, SLC38A10, RAB1B, PLEKHG5, ANO6, NQO1, PRPF38A, MIA2, ACAP1, DERL1, PAXBP1, DPP4, NRSN2, EMB, SFN, FBRSL1, SLC39A4, FAH, PLXNB1, HPDL, GSTT1, PRTG, ARRB1, TFCP2L1, IFITM1, PSME4, ITGA6, TMEM79, ULK1, MAP2K7, DEPDC1B, NEK7, CRYM, CHST3, LEFTY1, RPS6KA5, NT5C2, TELO2, PIANP, MFSD12, PHF10, RPRD2, PRDM14, CORO1C, PPP1R35, MMP11, OGG1, MRPS24, SGK1, PDPK1, UBXN2A, SLX4, FGFBP1, MRTFA, GALR2, ZNF219, TBC1D10A, CCDC38, ERCC1, KANK2, TRIM8, ASIC3, SPN, SNX1, IQGAP1, SLC44A4, MOB3B, TTYH3, NOTCH3, ITGB5, PPP1R14B, TEP1, DCXR, DNAJC7, TRPM4, MTF2, CKAP2L, UTP23, WDR73, KDM3B, WBP4, RFX2, TMEM109, TTC39C, SLC38A1, CNOT11, BPTF, BRD1, MTFP1, SLC12A4, DNAH2, CLSTN3, NIBAN2, SLC35E2B, DPYSL3, BASP1, LOXL1, ARHGAP42, P4HA2, MYADM, HDAC7, PLK1, CNOT4, GORASP1, KDM1B, TICRR, NR4A1, LARP1, CGNL1, ANLN, ESRP2, CATSPER2, PWWP2B, DIAPH1, NQO2, ECE1, GATAD2A, TMEM40, BDKRB2, NSMAF, MACO1, PLD1, CBX1, RBBP8NL, SASH1, FAM162A, AK1, AKAP1, ZFAND5, JMJD1C, FOLR1, NAV1, ASCC1, GRHPR, SLC6A15, PSAT1, KPNB1, GCSH, SHF, ZFP64, TRIM28, MPZ, PKD1, PDLIM1, FDPS, PAM, KIT, SLC71A1, CHCHD10, RBM4, TMEM126B, DIAPH3, CAND2, FLYWCH1, EPHX2, FDFT1, ITM2C, VIM, LRPAP1, SLC40A1, TK1, LAMB2, TRIT1, COX5A, GABARAPL2, SYN3, KCTD6, CERKL, SYNJ2, TRIM6, DDB1, NEFL, GALK2, GAD1, MCEE, SYPL2, LCLAT1, DUSP6, PSME3, METTL9, DCC, JAK3, PDGFB, IST1, ZWINT, CXCR4, SMAGP, BMF, TNFSF13, NAT10, CDKL3, CDPF1, OPTN, PERP, PTGES2, TGFB1, ESPN, RNF122, ABLIM1, ADGRE5, KIF15, USP22, WIPF1, SOD1, SMIM15, YPEL2, NDUFS2, FGFR2, SOCS2, KLHL34, TLE4, MANEAL, MRTFB, NTN1, LYPLA1, LAMC1, PSMC2, AKAP8L, PDHB, CACNA1B, NPHP4, RNF138, HDAC10, SLC66A3, ARMC9, TXNL1, GPX4, ASF1B, KPNA4, OTX2, TM9SF4, PROM1, NFE2L2, EFNA1, CUEDC1, CYP4X1, COA7, CDC14A, TNFAIP6, KLK8, PHLDA1, CASQ2, PPM1G, BTBD9, IK, TMEM220, TSGA10, TMEM95, PAX6, DDB2, AGPAT5, SSBP3, SUMO3, ABHD11, WDR37, EEFSEC, AHCY, ZMPSTE24, BTLA, CEP57, CCN2, COIL, ZC3H11A, RASGEF1A, SNX11, NAPEPLD, MGAT5, CDYL, JAM2, LUC7L, APOA2, MAN2B1, CCDC85A, ANP32A, TMEM43, KRT222, SDF2, SLC12A7, PHLDB1, ADGRA2, PLEKHM3, LYSMD3, ZIC5, TAX1BP1, SMYD4, LHPP, PLA1A, HASPIN, RUFY2, CYRIB, C1QA, ESR2, LYPD6B, CNIH1, FRMD4A, TOB1, CDCA7L, ODC1, PRR19, ARHGAP35, PDGFC, NID2, PAK6, NINL, ARPC3, GIPC3, HPS3, PDYN, CIC, HMGN2, CGN, PDPN, P2RY2, SMG7, PPP1R13L, CYP1B1, GBP7, CLCN4, PAN2, GPA33, MARK2, NRDC, CIBAR2, SCN3B, FOXN4, PHYHIPL, PTCH2, VEGFC, HMCES, SPRED1, IMPDH2, LIN37, ENDOV, PGGHG, APBA1, ATG14, DGKB, TRIM2, QRICH1, DMKN, NFU1, GNA13, SLC26A2, NLRP12, AMOTL2, RAB34, TNRC6C, PGPEP1L, SREBF2, TBC1D9, LHX6, LEPROTL1, LRRN2, PRELID3A, ATP2A2, HYAL1, SEC62, MDM2, SLC12A6, ENPP3, OPLAH, NAA50, PAK4, SRGAP2, SEMA3E, SCO2, CD37, CDC42SE1, PCDHGC4, TRIM66, SMPD4, VCL, HSP90AA1, ARHGEF18, CST3, SCN2B, SPATA13, ZFPM1, LAMB1, HK2, SH3BP5L, DAB1, SET, MASTL, TRA2B, WDR31, GLYCTK, MRPL28, NUP153, TEAD1, MAPK4, EFCAB12, STAP2, CEP55, CNN3, SCHIP1, CBLL1, TGM3, ANKZF1, RICTOR, DENND2B, SLC29A3, ROBO4, WDR82, TVP23A, ZBTB8A, BMP8A, SLC7A3, SLC5A5, TRAF2, DDR1, CDC25A, ATG10, ZBED3, RAB27A, AJUBA, PDCL3, MYL12B, RNF125, CSNK1A1, SNRPD3, FADS1, DNPH1, SLC43A1, DPPA4, MTUS2, HDAC1, ARID2, SLC38A4, PTMS, RAB3D, TESK2, SPRED2, DMTN, SINHCAF, TRH, VEZF1, N4BP1, LMAN1, SOX13, LMO4, TMEM39A, PHACTR1, ADK, MYL11, KATNBL1, DACT2, NHSL1, ARL5B, P3H4, ACTN4, YWHAE, SAC3D1, CCDC60, KIRREL1, TRIM36, SH3BP4, G2E3, CAPN3, SETD1B, OTOP1, B4GALT3, LPAR6, FABP3, NAA30, PUM2, FOXH1, PLEKHG3, RASGRP2, LRRC73, BCAR1, WDR86, LIN7C, UBR7, DSTN, DOK1, NMRK1, GEMIN2, NDUFA3, ETFB, RILPL1, CSRNP3, NR5A2, MMP14, SERPING1, CHD2, MROH6, H4C16, P2RX2, CASTOR1, RPS19, WDR83OS, PSMA6, USP14, NFE2L1, NPPB, CPSF4L, LARGE1, METTL15, APRT, MRPL58, CREB3L2, TBC1D13, THEM4, FLVCR1, CCNF, LAMTOR2, ETFBKMT, CCNO, ALG9, PPM1A, SEC61B, EMC10, ZFR, EPB41L5, USP28, TNFRSF1A, SLC25A1, CEP112, ASB16, TMEM237, HNRNPA3, DCLRE1C, IGF2BP2, TPM4, ZDHHC17, MRPS23, GIPR, ARID3B, RACGAP1, EPHB3, MSI2, EHD1, SPTBN1, THBS3, STMN3, EFEMP1, ZNRF1, ATG12, CALCA, YWHAG, ZBTB24, ADNP, ANKRD33B, MSRB1, SMIM13, MTMR11, TRERF1, PIGN, CKB, DCAF12, CARD10, SLC2A3, LBR, AP3M2, CYB561, PKP2, ATAD2, GPBP1L1, ANAPC5, CBL, NR1I4, FNBP1L, FLYWCH2, SGO1, PITPNC1, BEND5, RAB5B, ITPR1, CERK, MIDEAS, SMIM14, ETV2, SMIM19, BTG1, EFNB3, DMC1, IER3, CROT, DNAJC21, CASP8AP2, AVPI1, EEF1B2, GALNT12, BCAM, ZC3H3, TTC28, LITAF, POU5F1, PYM1, EHHADH, TNRC6A, INPPL1, SBNO1, TANC1, SRC, RAPGEFL1, MAT2B, MBP, CD151, MGRN1, VANGL2, BRAT1, HIBADH, COL9A2, MPDU1, PBX2, VPS25, PBX3, BRF2, KRT17, AP5Z1, PIPOX, IDH2, H4C14, SPATS1, HCK, FYRD1, FEV, LGALS3, FBXO27, TRMT61A, DDX6, RNF13, PFKL, CENPT, TRAF3IP2, CTCF, AP5M1, SPP1, AZIN2, RNF4, KLHL7, IL6ST, CLIC4, GPR137B, RHPN2, FAHD1, RNPEP, SERAC1, MAP4K4, FCGR2B, PRKRA, NFATC4, TERF1, TAPBP, PUM1, ATP11A, KLF11, AIRE, STX6, IRX4, MCRS1, ARHGAP30, SSH2, MAPK8IP2, TTC27, THRAP3, COBL, AARS1, CBR3, ACTR3, ELF3, LTBP4, SLC39A14, LEFTY2, ULK4, POLR3K, PLIN3, PTPRF, RIPPLY1, THNSL2, DCAF6, ALG8, ATE1, FGD4, TSLIG1, GSTA4, ELAVL3, RAB4A, DGKH, F13B, STX18, MNS1, TEFM, YARS1, IRAG2, SMARCD3, PDIK1L, CHPT1, GNAI2, DUSP1, IPO11, TMEM120A, PTK2B, MOV10, RFX3, CALCOCO1, VAT1, TRIP6, PHF20, GASK1B, OPA3, TMEM165, RMND5B, NELFCD, RAB4B, CAVIN1, ADRB3, DUSP4, PGP, TPD52, WFDC2, GPD1L, ITM2B, SH3BGR, FN1, MANBAL, S1PR2, ASNS, PEX10, PIP4P1, PARP6, SNUPN, GTF2IRD2, IZUMO2, PIK3R4, CBX8, U2AF2, EIF3K, VCAN, NEK2, TNIK, PLSCR1, AP1M1, ERAS, KLF5, LDB1, DHRS7, PELI3, PPAT, VSTM2L, HIF3A, PTGDR, LRRC26, PRDX3, CD38, RND1, ACTR2, GMEB1, COMMD6, LIMK2, RPTOR, CSRNP1, FKBP7, MKRN1, RMND5A, SMPD3, JUNB, TNS3, FEM1C, ETV5, KAT6B, GABARAP, TSPAN5, IL7, STAG1, MDK, FTH1, SPIRE2, CAPZB, LSS, EXT1, FGF5, AKAP12, DYM, SYTL3, PHGDH, PML, PLPP1, EPHA4, CDKN2AIP, MEA1, SYPL1, KRTDAP, LSM14B, JUND, MTHFD1, MTUS1, URGCP, FBXO36, CLU, RARG, ZW10, AFF1, TMC5, THSD1, SLC66A2, PDLIM3, PTEN, PRKRIP1, KCTD3, ALDH4A1, FBXL3, FLT1, CCDC124, RGS22, CLTB, HPCAL4, RITA1, LIMA1, AFG1L, PPP2R5D, FSBP, KREMEN1, NDUFS5, CTXN2, FCHO2, SUDS3, SLC20A1, WBP2, PREPL, HNRNPL, PDLIM7, ADIPOR2, NPC1, TDRD12, MPND, MLST8, GJA1, KRT8, NUMA1, RCBTB2, ALG5, CPED1, TRIM44, OSTM1, OSBPL1A, SLC43A2, SLC25A36, RBPJ, FANCC, NLN, NDUFAF3, MINDY1, ALKBH1, HES3, SPATA45, IQSEC3, UNKL, HIRA, IFITM2, ITCH, FLRT1, PSMA2, SMAD3, CADM4, INPP5K, CCND3, LCK, LGALS1, EXOC6B, SEPTIN11, SUN1, PHACTR4, SIGMAR1, CDT1, PPM1B, FOXR1, SIRT4, MS4A10, HSD17B11, B3GNT5, TRIM25, CHRNA9, GJB5, METRNL, CDIPT, MORC1, DCTN4, OMA1, SULF1, ZSWIM4, RRAGD, FGF17, APOE, TIGAR, KCNC3, LRRC34, EHD4, KCNJ5, PTPN11, DNMT3B, PLET1, FEM1B, THAP2, ARHGAP22, PCSK6, XRN2, RALB, GGT5, RBX1, PTGES3, TFCP2, STRIP1, ZNF568, PMF1, HES6, FOXD3, INSYN2B, ATP1B3, RBL2, LASP1, NOTCH1, LRRC8D, ADAM19, ALPK1, MIS18BP1, RCC2, OAZ2, TAF5L, ICMT, VPREB3, CAMK1D, DDX54, MAFK, NPM3, COL18A1, SPTBN4, TASP1, SLC2A1, COPZ1, IL17D, ASPSCR1, DTX3L, HELLS, GABPB2, ODAD4, TSPAN9, MNT, ACBD3, ACCS, KIF23, CEBPE

Column: mmc3.xlsx-YY1-SMARCA4-OCT4-0610040F04RIK
Genes (1293): TMEM39A, TMEM242, SOD1, PLSCR1, SUN1, ACBD3, PML, NFE2L1, CCND1, ATG4C, QRICH1, PIGV, USE1, SERBP1, ATL2, GATB, USP22, TM7SF3, KHDRBS1, MEX3A, ACTB, FOXP4, PARP1, PHACTR1, TM9SF4, SIN3A, SKIL, VRTN, SLC27A2, TCF7L1, DCTN4, TMC6, TUBA1A, NELFCD, RACGAP1, UQCRB, EEF1A1, MAP4K4, DUSP1, NUP54, SPRY4, RPL22, SLC71A1, PTPN3, SLC9A8, SLC8B1, ATRNL1, TRERF1, TXNL1, KLHDC10, OOEP, BTG1, TMX3, SYK, SDE2, TMEM59, RSBN1, USP1, P2RY2, HNRNPF, PTP4A2, PCED1A, GJC1, KATNBL1, ADNP, CETN3, USP21, OLA1, TXNIP, CIDEA, RCC2, RNF4, SEPTIN11, CECR2, TNRC6A, GRIN1, SMPD4, GFOD2, CLDN14, TRAF4, NYNRIN, TRIM7, CDC42BPB, PYCR2, TSGA10, NAA30, MYO1E, ZFP36L1, DUSP4, DRG1, CHD2, TEFM, RAF1, DOK1, DNMT3A, SERINC5, HNRNPH1, UCKL1, MPPE1, SIGMAR1, DDB1, SLC43A1, TCP1, ZXDC, PLXNB1, TICRR, DEDD, ASNS, APRT, TRA2B, SWSAP1, GLTP, MZF1, ATP9A, ANGPTL6, KAT6B, SLC29A2, ADGRA2, HAGHL, COPZ1, RIF1, STMN3, EFEMP1, RAB30, COL9A2, ZMYND8, TLCD3A, SIRT6, TFEB, LSS, OPLAH, CD9, PTTG1IP, DPH6, MACROH2A2, ZWINT, USP28, SEC16A, SLC5A1, SLC25A1, WFDC2, STX6, RRP36, PTPN23, KIF1B, KLHDC2, CHCHD10, PRTG, TMEM126B, MYCN, TGIF2, KTN1, AUNIP, ITGB5, GTF2IRD2, UBR7, PIM1, STT3B, GEMIN2, PDF, ZC3H7A, RBM34, PPP5C, PLXNB2, KCTD3, CRMP1, WSB2, ETFB, HIF3A, SLC68A1, PRRC2A, POP5, DHCR24, PERP, ADAMTS4, SNAI1, SZRD1, UTP20, MAT2A, JUND, ITPR1, MTA3, ZER1, TOB1, RPRD2, PFDN5, UBTF, EIF6, TAPBP, PEX10, SREBF2, RBM4, ADGRE5, TPM3, HDAC1, AP3M2, NID2, ETV5, CARD10, HES1, PAX6, HELLS, MTF2, ICAM1, LIMS1, TUBA1B, YWHAZ, LUC7L, SLC38A1, LRPAP1, HIC2, KIAA1217, SHCBP1L, NR4A1, ENTREP2, MCPH1, DIS3L, HNRNPU, FAH, MAPK9, FOXO1, SMG7, MPZL1, RELB, ITM2B, CBL, SYT11, SRRT, PRPF38A, AARS1, ATG10, SLC38A4, LRRN4, PGP, DUT, LOXL1, PDLIM1, ABCB8, ING5, CSRNP1, CORO1B, MOV10, AP1M1, SRSF3, DACT2, ENKD1, OSBPL1A, NFE2L2, FLT1, BTBD9, PLPP1, AGTRAP, PLEKHA2, DMTN, COX5A, RTN4, ZNF496, ARHGAP21, CCAR1, MRPL58, EXOSC2, ADK, GALK2, YWHAE, RCCD1, PPIL1, CD164, IRF9, ARL6IP5, GPR19, DCLRE1B, MPC1, TRIM36, TXN, PBX3, AP5S1, LEPROT, RGL2, CHRNA9, TRIT1, RUFY2, NIPSNAP2, RASGEF1A, PLIN3, SEC14L1, H4C14, MOB3B, PPP1CC, URGCP, TRIM44, VAT1, GPBP1L1, MEA1, RPL10A, CLSTN3, ZCRB1, TTC28, RAB1B, SASH1, ARHGEF17, PLEKHA7, SLC6A15, KLHL11, ALKBH2, GAD2, NFU1, USF1, UPK2, MMD, MEX3D, METTL9, PPP1R14B, CCR6, LEPROTL1, PPP1R15B, AHCY, RPL7L1, IQGAP1, DIDO1, AGPS, PREPL, H2AC16, CDC5L, CHN1, CDK2AP1, VASP, ARHGEF40, ERCC5, NTN1, PRCC, RNASEH2B, UBA2, CALR, TMEM184B, FBXO27, CDC14A, CCDC8, AGFG2, NUP85, MAPK8IP2, SCAF8, B3GALNT2, DTNA, RFX3, CHPF2, GRHPR, MEOX1, CCNJL, BCAM, KLF5, SLC2A3, UQCC5, BPTF, WDFY3, RBPJ, ORC6, CAND1, LYPLA1, PNP, NFAT5, VMP1, EXOC4, UBXN2A, ATE1, CDK6, NODAL, LDHB, CCNC, CLCN4, LCK, RPL3, SNX4, CBX1, ARHGAP12, SPHK2, PLET1, GDE1, TREX1, NOL11, DIP2B, ANKRD34A, ZC3H11A, CDAN1, NDUFV3, ZBED3, ABI2, PHC1, STRIP1, CABYR, IGF2BP1, ZMYM2, POFUT3, SLC25A12, FZD2, NCOA3, WIPI2, HIBADH, MACO1, CDC25A, ALAD, RBL2, PPP1R12B, FAM169A, KPNB1, ATXN10, GATD1, CEP20, TCEA3, R3HCC1L, ADSL, TIMM44, WDR73, NABP1, ZBTB2, AEBP1, CTNND2, SFSWAP, KIF5C, PDGFC, PITHD1, TIMM22, CDKN2AIP, RPS10, SLC17A9, ATAD2B, MAP2K7, IMPDH2, BSCL2, IER2, RPTOR, CERS2, HRH3, DTNBP1, SUSD6, COIL, ATG12, ELAVL2, SRSF6, SOX30, MMP11, RPS7, PCSK6, TPCN2, MARK2, COMMD5, TCF3, SF3B6, IMPA2, PPP2R5C, CRADD, MYO1B, ARF4, MANEAL, HSD17B11, LST1, LRCH4, SUGT1, MKRN1, NDUFS2, CTBS, GRHL2, NDUFA3, SALL2, TMEM109, PHGDH, ANP32E, CEP112, MTA2, MYPOP, NR2C1, EDN2, PNKP, SUMO3, AGO1, ACTR2, FEM1B, LMAN1, JAM2, PEMT, GRIK3, LMNA, TCEA1, PSME3, MYBL2, URM1, HASPIN, MTO1, AKAP12, ADAM17, VANGL1, RBMXL2, PTPA, MSTO1, RABIF, U2AF2, STX18, KLF2, RNF135, KXD1, VIM, B4GALT6, ATP10D, LSM14B, ERMARD, PUM2, NCOR1, NAT10, DOHH, MDK, RNF220, SSH2, NUFIP2, RAB5A, CEP57, SLC6A7, SLC38A2, TENM4, CCT3, SYNCRIP, UBE2C, PHACTR4, RPP25, TMEM128, MAPK1IP1L, BICD1, AIRE, CYP1B1, PSMD3, SCO2, LRWD1, REST, MGAT5, MRPS23, ADAMTS14, NNT, PDIA5, HMGN2, CBLL1, OPA3, MAP1A, STRIP2, MPLKIP, FOLR1, AK1, RGS6, SPTBN1, CNOT4, EFCAB12, CKB, COL18A1, CALHM2, CHCHD5, TUBB2B, IDH2, PRDX3, RFC5, BTBD2, GSG1, SLC66A1, PKD2, MAFK, DNAH2, MROH6, CACYBP, SPATS1, AJUBA, TXLNG, PIANP, TTF2, PELP1, CSDE1, NUB1, SCN3B, UHRF2, GALNT1, SQSTM1, PAK4, AEBP2, JUNB, PPP1R13L, MAX, RNF44, H2AZ1, PARP14, WBP2, GTF2I, SLC15A1, SASS6, TAF5L, PDK1, CCNO, HNRNPA0, CBFA2T2, TAPT1, TSPAN14, SPTLC2, NLRP12, CAND2, PPP2R2B, NFATC2IP, TPM4, RHPN2, PIP4P1, MAGI1, PSPC1, NPC1, SPRYD4, LPAR6, GGA2, RCAN1, RBM20, APOE, COG5, RAB4B, FBXO36, KIFC1, SINHCAF, INPPL1, CD37, NANOG, KMT2D, TRIM33, ERP29, MMP14, ZYG11A, RBX1, IQCE, CAVIN1, VEZF1, THRAP3, RASGRP2, DCAF8, BAZ1B, PDHB, DIAPH1, FAM120AOS, EPB41L5, ZNF292, EFNB3, KLHL21, ZSWIM1, ZC3H4, TMEM237, PLEC, CCDC85A, CTCF, CENPT, PTMA, TASP1, TMEM231, G3BP2, PCF11, SSU72, ZNF219, ATP11A, SPTBN2, CIC, TRIM25, ARHGAP35, PWWP2B, SMAD3, MAT2B, DMAC2, FEM1C, SORBS2, PAXBP1, ING2, LUC7L3, JMJD1C, GLI2, CALCOCO1, PDCD5, DERL1, ISY1, CELF6, PSMA2, MPHOSPH8, UBE2K, AKAP8L, ATP8B2, EEFSEC, ENDOD1, HS3ST3B1, FUBP3, NSFL1C, SPEN, SYNJ2, EXOC6B, SEPTIN3, GTPBP10, TLE4, ARID2, TRIM71, DNAJC7, HACL2, MB21D2, HSPB1, GASK1B, IRF1, YWHAQ, ANP32A, EHD1, APOA2, S1PR2, MAP1B, CD24, UBR5, RFWD3, QSER1, COMMD6, RCBTB1, TRMT61A, CDCA7L, ANTKMT, SMIM19, LIMD2, PRKAR2B, ZC3H3, CBX7, YWHAG, CYB561, CDH1, WDR38, ATAD2, EEF1AKMT2, CHPT1, ACVR2B, MRPS24, IVNS1ABP, ZFP42, RAB4A, HK2, HSD11B2, RARG, WDR37, FABP3, MTFP1, FLVCR1, RNF181, PHYHIPL, FADS1, NOCT, CCNE1, IRF2BPL, DUSP6, SDF2, FAF2, FANCC, NUP107, SH2B1, TBC1D24, ZIC5, BRMS1, PATZ1, PLCB3, TTYH3, CDC42EP4, USP53, MIDEAS, FOXD3, PLEKHG3, AURKB, NUP205, ANK3, FANCI, UPP1, ZBTB44, RAB8B, CACNA1B, PDCD2, XPOT, PCDHGA8, CPSF4L, GABARAP, FSCN1, DPAGT1, CNOT8, HIRA, WDR62, SLC35E2B, IFI30, RPS19, GPX4, FOXH1, EVA1B, U2SURP, TSPAN3, DTL, GNG8, PDE8A, UBL3, MYO5C, CDT1, MTUS2, KCNH3, DNAJC6, CRELD1, RCBTB2, LIFR, RGS22, VDAC2, SERPINH1, ANAPC11, CDK20, JARID2, FAM193B, DNAJC22, ATG101, LMF1, TMEM191C, LIN7C, CMC1, FBXO22, TMEM135, KLF16, SPRED2, ENC1, PGLS, BEND3, RAD51, L3MBTL2, CHID1, ACTR3, MIF4GD, SLC30A2, SMYD4, OSBPL9, ANKRD6, IGF2BP2, MTHFD1, FAM81A, TMSB10, PGD, IL6ST, GJA1, SNRPD3, CAD, GNAI2, KPNA4, ATG16L2, ENDOV, WDR31, DYRK3, SLC38A10, CSNK1A1, SDC4, GRWD1, P2RX2, ALKBH1, ZDHHC17, CD151, NKX1-2, ACP6, PFKFB3, GLO1, ARID1A, RTN3, HAP1, BAHCC1, RERG, PMF1, CLEC11A, REEP5, EXT1, MRPS31, AFMID, CCDC60, B4GALT3, HSP90AA1, RNF139, PFKL, PLTP, TLK1, KCTD11, SMARCD1, NPM3, FNBP1L, LRR1, XKR5, ATP2A2, MESP1, ATL3, NPEPPS, RPL18, MOB4, DCXR, UFC1, HELB, GOT1, CATSPER2, VBP1, PHLDA3, QTGAL, CENPN, CRYZL1, DDAH2, PCBP4, BRD4, JRK, H4C16, CSTF3, XRN2, NUP35, DCAF12, TP53, TRIM59, NOP58, PLA2G6, PLA2G4E, EPN2, CYB5A, NOB1, GABARAPL2, TEAD1, CAMK1D, NR1D1, ASCC2, ARL5C, INPP5K, ATG14, SPATA24, SEC23B, SFN, SNX1, CASP8AP2, FLYWCH1, AFG1L, HSPB9, SNAP25, GORASP1, SFRP1, DIAPH3, ASF1B, PRDX2, TERF1, GET1, MYL12B, PUM1, AGO3, SALL4, GSTA4, PDIK1L, FGD4, FCHO2, MTSS1, LYRM7, PLEKHF2, NAPEPLD, OXA1L, CHCHD4, GCLM, ATXN7L2, PCDHGA4, KLF9, PPM1B, ATP13A1, HSPG2, ITM2C, SOX13, EPOR, HSPA8, DPF3, SAMM50, TRIM28, CCT4, TNRC6C, PPP1R12A, TMEM165, TEX264, EHHADH, MEIOB, KIF13A, SGK1, HNRNPL, SETD1B, TCP11L1, RNMT, CDC20, PDE4A, HSP90AB1, RPL11, MDM2, SPAG7, BARD1, AGPAT5, VPS25, POU5F1, PYM1, MRPS33, KRT222, CDPF1, WDR83OS, TMEM123, RBM26, SRP14, CEP55, PAK1IP1, CARNMT1, ALG8, SAC3D1, PSMD11, MLLT6, GAK, LEF1, ATP5F1C, GTF2B, MMAB, DDX6, SET, POU2F1, DPP4, OGT, L1TD1, CADM4, RPL13, ADAM19, B3GNT7, BLM, DENND1A, PLA2G1B, EFS, POLE4, NSUN3, GALR2, STAG1, CBX8, PSMC2, THOC6, TMCO4, PFKP, DDX18, ESPN, A4GALT, N4BP1, FAHD1, SBNO1, FBXL3, PTPRK, FNBP1, NACA, CENPM, MSI2, MPDU1, NRP2, KLK10, YPEL2, YBX3, DOCK6, ELF3, IPO13, FPGS, SLC25A36, SOX12, SUCO, WDR82, NSL1, UGGT1, LAP3, KIF23, JAG1, GDF3, FBXL19, PIGF, YARS1, MYO6, SPRED1, TGFB1, WIPF1, SV2C, MIB2, TMEM220, OTUB1, DYM, ADGRV1, EML2, GNA13, CYRIB, MYEF2, SLC2A1, ANAPC5, ERCC4, LBR, AP5M1, TSPAN18, PPM1G, PSMC3, PPM1M, COA7, PPP2R3C, ISLR2, DDX54, NRDE2, TTC27, SEC62, ASB6, MTR, RNF207, CFC1, CBX5, ETNK2, TMEM107, SLC25A39, PDGFB, CDKN1A, SYPL1, SLK, TBC1D10A, BYSL, STRN3, RNF138, SLC66A2, CPSF6, ZDBF2, ASPSCR1, AKAP1, MXD3, NQO1, PTGDR, LRRN2, TCF15, MYL7, IST1, DDAH1, TGIF1, RARA, SERTAD2, ARMC7, PTPN6, PTEN, FRMD4A, CCDC88C, ITGA6, YAE1, RASA1, RAB1A, TRIM8, MIS18BP1, D2HGDH, EMB, LAMA5, SLC1A1, SMIM14, EAF2, CEP250, DNPH1, LRRC8D, PDXK, RBPMS2, POLR1F, NUMA1, ARIH1, GPA33, PTGES3, PRKRIP1, ANKZF1, GABPB2, PKD1, SMAGP, MCRS1, SLC20A1, DNMT3B, DCTD, YWHAH, FIS1, FLRT1, TRAF3, BIRC2, MIA2, PLCE1, PPP1R21, SNAP29, ZNF235, BMP4, HSPBAP1, CRLF3, ATG4D, ACTN4, MINK1, MNT, SELENOT, PSMA6, UBXN1, CNIH1, TIGAR, RLN3, MTMR12, SCAF4, UTF1, SEC23A, IPO11, AMOTL2, DNAJA3, SMIM15, PTGES2, HAS3, NEK1, CHTOP, RAD1, SCRN1, MLXIPL, PPP1R35, CELSR3, LDB1, CLK1, MIF, UBE2B, SNX11, LRP2, CD55, ICMT, MSANTD2, TDRD12, LIMK2, ITCH, RAPH1, TPM1, EPB41L1, IQCH, SFMBT1, LCLAT1, RNPEP, PIK3CD, NCAM1, SLC25A42, LNPEP, EEF1B2, ETV4, DDX27, CSE1L, UCP2, EPS8, BPHL, NAP1L4, MIS18A, LAMC1, NAV1, ALG9, ZBTB45, RLBP1, DTX3L, ZNF568, TMEM40, SGO1, FAM178B, MAGEF1, DLL3, ULK4, ST6GALNAC2, PRPSAP2, UQCC3, NDUFAF3, EIF4G1, OSTF1, KAT7, NAA40, GPD1L, IFT46, PDPK1, H1-2, SOS1, PPM1A, USP10, SLC7A6OS, ENO1, TM9SF3, KDM3B, NCAPG, CCDC6, RASSF7, PHF12, ZSCAN12, LARP1, GCSH, MRPS9, PGM1, USP14, PRR19, NELFA, CCDC124, PPARD, POLR3K, FCGR2B, PCOLCE2, SCHIP1, FTH1, CIPC, ZC3HAV1, MASTL, TMEM131, NUCB1, CHD9, B4GALNT3, ZFR

Column: mmc3.xlsx-PLURIPOTENT-NR0B1
Genes (25): SOX2, LIN28A, NANOG, NR5A2, STAT3, REST, SMARCC1, KDM4C, SMAD1, ZFP57, MYCN, TCF3, SALL4, KLF4, ZFX, MAX, TCL1A, TBX3, WDR5, CRIPTO, POU5F1, JARID2, ZFP42, PRMT6, MBD3
